Paper: PMC3407645
Gene lists read by software from the paper's tables and supplementary files (Rummagene). Names were converted to human gene symbols, whatever the organism studied; row order is not kept.

Column: JO2012-872713.nxml--Syndrome
Caption: on clinical features as a guide for a more quick and cost-effective genetic screening (**Table 2**)  Correlations between gene mutations and clinical phenotypeRETVHLNF1SDHDSDHAF2SDHCSDHBSDHATMEM127MAX
Genes (7): NF1 SDHA SDHAF2 SDHB SDHC SDHD VHL
